Paper: PMC12505559 (part 1 of 7)
Gene lists read by software from the paper's tables and supplementary files (Rummagene). Names were converted to human gene symbols, whatever the organism studied; row order is not kept.

Column: 13287_2025_4696_MOESM2_ESM.xls-Fig1_TFORA-Unnamed_1
Genes (46): KAT2A, ELK4, ELK1, RBM27, ATF2, POLR2A, BCL3, YY1, SETDB1, GABPA, ATF3, ETS1, BCLAF1, FLI1, CSDE1, ELF1, BRCA1, RELA, PRDM4, TBP, POU2F2, ZNF638, CREB1, EDF1, GTF2B, EIF3K, NFIC, TCF12, RBM26, REST, SRF, MRPL28, USF2, HCFC1, UBP1, MYC, ZMAT2, USF1, ZBTB33, PML, TAF1, NRF1, MAX, TF, SIX5, THAP1

Column: 13287_2025_4696_MOESM2_ESM.xls-Fig1_TFORA-DPG01_Constant_Low
Genes (933): NFIL3, MIA3, CMTM8, AGMAT, DRC3, ELOVL6, PLCG2, SERPINF1, CAMK2B, PLIN4, IFI44L, PCBD1, MINDY1, FAM13C, GRAP2, GPHN, RXRA, CABP4, MT-ATP6, SPTBN4, CYP3A43, LRP3, MAP3K5, ARHGEF26, HES1, KANSL1, ADORA3, SPRYD4, RHOJ, PANK1, NLRC3, FAM107B, RAC2, NLRC5, SMIM24, PHLDB2, ARID5A, PILRA, SLC2A10, MCEE, HSD11B1, EPB41L4B, TAP1, DPEP2, ACER1, LRP1, EXPH5, PIK3AP1, NFIC, MYO1G, MID2, CCDC125, SELENOO, ERICH5, MX1, PIGV, SMDT1, MLC1, CFHR4, SNX10, RBL2, CD48, N4BP2L1, SPR, GSDMD, ATF6, NLRP3, SP110, APOL2, HLA-F, UBL3, CD69, RNF217, CD82, ARHGAP20, CYP2J2, ASPG, CDC42EP1, ZNF251, LGR5, ELL2, ZAP70, RARA, CD1D, C2, FBXO31, IFT88, ZNF558, KLRK1, POLN, IER2, ETFB, DECR1, ETS2, CMBL, NAPRT, IL7, CCDC167, ESR1, BCKDHA, UAP1, PCDH20, ST3GAL1, RHOD, PDE7B, SLC16A12, ADIRF, LAX1, SLC1A4, TAL1, MICA, AFF3, WDR31, PLD6, LIMS2, WDR19, CXCR4, ASCL1, SPP2, NGEF, CMYA5, ITGAX, CPED1, TMOD1, NR1D1, RNH1, KCTD18, TSHZ2, ZCWPW1, PLEKHF1, SLC39A8, NADK2, ADAM15, STAB1, ACSS3, ANGPTL6, ZNF491, EBF1, TXK, AADAT, BHMT, ATOX1, SDS, SEC11C, ANO1, MOCOS, CCPG1, CPEB3, NUPR1, POLR3GL, PCDHB14, MS4A4E, ZMAT1, FCRL5, CYB5A, CDKN2C, ELMOD3, FAHD2A, CD274, DHODH, LGI1, GPR153, UBE2D4, HAMP, XAF1, SRGN, MAP3K7CL, PUS3, HSPB1, NR3C2, LCAT, SDC1, SDR42E1, NFIA, SLC2A4RG, IFIT5, DPM3, ZBP1, SLC39A14, CBR4, ZNF563, HLA-DRA, CLK4, NBPF10, NTF3, CLEC12A, ZNF214, GPX1, CD38, GFI1, FUOM, CCL16, SLFN11, TIRAP, STARD13, PXMP2, FOLR2, ID1, CCDC144A, KLF9, ZNF25, SPTA1, CD99L2, UGT2A1, NIT2, HTR2B, MYRIP, BOK, DBI, RDH16, FYB1, BCHE, DHCR24, ABCB11, AS3MT, SIGLEC7, CAV2, VKORC1, LILRB5, PHYH, ZGPAT, NAIP, PDE4DIP, ITGB2, GOLGA8B, MGP, ZFAND4, TMX4, EYS, BTN3A3, ABTB1, SOD1, GRAP, RTN4RL1, PPARGC1A, HSD17B10, CYP2A6, GSTZ1, SMIM14, ZCCHC24, PPBP, ERICH3, DDIT4, ONECUT2, IVD, HIPK2, TRIM55, GZMK, ATF5, SHB, ST3GAL5, CD52, NR1I2, CD79A, SUGCT, SRD5A1, PLCH2, ACBD4, PLSCR4, CYP4F12, CFHR5, HSD17B13, CA1, CFHR2, GCDH, RNF130, CCDC13, TGFBR3, PNPO, RASSF4, CCR5, AIFM2, ZFP36L1, PDLIM5, PLEKHA4, ABHD14B, MT1G, VPREB3, DCXR, MAP3K2, NDRG2, FOXO3, ARRDC2, CADM1, FKBP7, BAIAP3, CSF1, SLC1A2, ETNK2, ITGB7, ZP3, SREBF1, MAN1C1, RNF180, PPP6R2, ARHGAP29, ADAMTSL4, SCARF1, MS4A7, ITPR2, GADD45G, SLC4A4, FERMT3, LRP5, XBP1, TRIM9, NNT, IRF7, ETNPPL, ECI2, ARL4D, HCST, TCEA2, AFMID, MICU3, IRF5, ETV2, CAMK1, PEMT, IKZF3, HHEX, TCTA, ZC3H6, INHBB, S100A8, CD4, MPST, ARHGEF12, ADRB2, ACADM, TMEM187, ABCA2, TLR4, OAS2, ZFP1, PRKACA, TYK2, CISH, P2RX7, FDX1, HTRA1, ONECUT1, CDH23, ACACB, ARRDC3, BEND7, NDFIP1, NRG1, IDO2, CYP4F2, HINT2, P2RY8, CD84, ACOX1, HOXA10, STAB2, HAVCR2, IFI30, KLHDC7A, MZB1, TOR1AIP2, TGFBR2, REPS2, HSPA1B, FBLN7, MYO16, LDHD, SASH3, SLC25A30, ALKBH2, SMOC1, RGS1, KLHL22, ATP1B4, HADHB, SORBS2, MTUS2, FGD2, ENO3, NBPF14, PRG2, LONP2, CLYBL, ALCAM, PARP10, PAQR9, SRPRA, ODF2, SHE, SIGLEC10, SPATA6L, TXNRD3, CLEC4M, XRN1, ADGRG3, MGAT4B, FITM2, AKR7A3, ORMDL3, LAP3, ERN1, ALDH9A1, MYEOV, PCOLCE2, ELMO1, RTP3, CEP70, RFTN1, DYRK3, WWOX, VWF, CCDC50, ACSM3, APOL3, SEC14L4, SLAMF8, RXRG, CHI3L1, GHDC, CHD9, GPRIN3, PLIN5, SLC38A4, NAA38, ABHD8, EMP2, GFOD1, UGDH, ARID5B, PAN2, A1BG, SRD5A2, DNAJB1, APMAP, FXN, CD180, PON1, MANEA, BATF2, GPR155, NMRK1, GADD45B, RAPH1, PSMB8, KCNK5, HLA-A, NR4A1, SLA, STEAP4, MCC, PDK2, SLAMF7, ACSM5, POLD2, UQCRQ, NUDT19, NAMPT, WHR1, MOCS2, QKI, CYP17A1, LY9, SGK1, LTBR, IFFO1, ANKRD44, LIN7A, RAPGEF4, ZC3H13, RIDA, BAHCC1, TBC1D2B, MRPL46, SARAF, ATP2B2, CCR2, LMNA, PTMS, CCNB3, IDH2, THSD1, SCLY, APOC4, GAS6, MT1E, VPS37D, TENM1, PLEKHG1, CD93, IQGAP2, JAK1, SLC17A9, TDRD6, KHK, ANKRD37, IL17RB, KCNMA1, DCAF11, ATAD3C, MYO1B, RCSD1, NUDT8, IKZF1, SAMSN1, WHAMM, NSUN6, RILP, GNPNAT1, CD300E, LRRC37A3, ABCA4, CD37, HIBCH, GABRE, GPAM, RAB40B, UBE2QL1, MT1H, FAAH, PTPRC, CLEC2B, ORM2, CSF2RB, TREX1, SORD, NIPSNAP3A, SLC25A34, SLC25A25, D2HGDH, STAT3, LONRF2, SQSTM1, SLC13A3, DAXX, LCN2, CERS2, KANSL1L, CCS, ISOC1, ISOC2, MXI1, ALAS1, NOD2, FBXL3, STEAP3, IRS2, BAALC, TMEM205, PIGP, PCCA, LSP1, ENDOG, P2RY10, SEPHS2, ARMC5, PSMB9, BMI1, NRG4, DCLRE1A, NRP1, GPR65, NLRP1, COQ6, RASD1, OGDHL, FCHSD2, SERPINE1, AQP9, PCDH9, IKBKG, ACRBP, RALGAPA2, SPTBN2, RASGEF1B, GIMAP1, HSD17B8, ETFRF1, FPR1, VAMP5, HLA-C, SMARCA2, FOXO1, CHCHD2, UBR3, BCAS3, DHRS4, LIX1L, DDT, TKFC, SLAMF9, F12, ENPP1, IGF1, SIGLEC15, S1PR1, ETFDH, SYT17, NCF1, PEX11B, L3HYPDH, CGREF1, RCBTB2, HEMK1, FGGY, GIMAP6, GCAT, ALDH3A1, EGR1, SH2D4A, CHP1, AOX1, MT-CYB, ABHD1, FAS, PLCXD2, SELL, SRCIN1, LYNX1, GOLGA8R, MMACHC, THNSL1, MCCC2, LRRC25, ADH1B, NPAS2, GALK2, GPLD1, HRG, ABCC9, ARHGAP15, GBP5, PGRMC1, MFSD2A, CD96, ANKH, TMEM45A, GMFG, TMEM86A, ICAM3, ZFHX4, ARHGEF10L, PLEK2, PKLR, FOXRED1, FNDC3A, ASPSCR1, TNK2, SIGLEC14, FXYD1, NAPA, PHYHD1, CFAP53, CYP2B6, KDM8, STAP2, SOX5, CX3CL1, HLX, POR, INSR, GNMT, TNFRSF1B, PYCR3, PER1, PXK, ACBD5, RBFOX2, PCK2, MIMS2, SLCO1B1, CBX7, CXXC5, HJV, PINK1, GOLGA1, TRANK1, STOML1, ACAA2, CLDN15, BLVRB, CREBRF, TLR3, TXNRD2, GRAMD1C, NCOR2, PARP16, ATP6V0E2, ECHS1, CHST15, NENF, TBXAS1, PZP, MFAP3L, IL16, GNE, UHMK1, NUDT7, ACO1, MSRB1, ACAT1, USP18, FCN1, SPSB3, ZKSCAN1, CYP4A22, NFKBIL1, BTN3A1, CHADL, SLC4A1, DERL3, PID1, CYP1A2, FES, ABCD3, EIF4EBP3, MDFIC, SLC43A3, CYP2E1, KLF15, TRIM4, BTN3A2, PER3, ALDH3A2, TTC39C, ETFBKMT, SLC25A27, ICAM2, TPRG1, BPHL, RXRB, ZBTB18, SLC25A10, ITGA10, ZNF546, IMMP2L, HPCAL1, MT-ND4, DDX60, SEC31B, PANX2, MYO18A, MTMR4, CLU, DUSP23, CTH, GPR88, NDUFAF3, C1QC, SIGMAR1, GPR137B, LAT2, TRIM26, C1QB, C1QA, AKAP6, CHCHD10, TGFBI, PARP3, MT-ND4L, COQ9, RGS12, TPMT, HLA-DPA1, LYSMD2, TMEM192, IPCEF1, ACSM1, LEPR, FOS, QDPR, PGM1, IL36R, CRY2, DEFB1, ATF6B, NKG7, CD33, SLC27A5, ITK, MYLK, ZNF276, SP140L, SH3BGRL2, PPP2R1B, NCF4, ST3GAL3, HSPA1A, CUL9, SLC25A28, ZBTB10, TNFRSF14, SMAD1, DMRTA1, CYTH4, SLC37A4, TMEM150C, PNKD, ZEB2, SHMT1, PIR, IFI6, DHTKD1, GCGR, HSPA4L, ZCCHC2, PECR, SLC16A6, MT-ND2, BDH1, EEPD1, SPPL2A, ADK, IGFLR1, FAH, KCNE1, CD6, NUCB2, SLC25A15, WDR81, PNPLA8, PHKG1, HAGH, CLK1, PTGFR, IGSF6, NR1D2, MAN2A2, GABPB2, CFP, GOT1, SLC11A1, CITED4, ASB13, FRMD4B, CFHR3, FNIP2, CPT2, ZNRF2, RHAG, THRSP, ERRFI1, CYP4X1, LDLRAD4, ZBED3, DUSP10, SLC43A1, PSD3, TPSB2, MT-ND3, FCER1G, MCRIP2, PCCB, KLHL2, CTIF, ERO1B, GPI, MT-CO3, BAIAP2, MCCC1, KCNB1, SZT2, ASS1, SLC25A37, GRHPR, GCSH, CYFIP1, KANK1, ACADL, GPNMB, PI4K2B, PCDHB16, SLC25A47, TIPE1, CPNE8, SLC7A2, RGS3, GBP4, SH3PXD2A, MAN1A2, ABCA8, MPV17L, FGL2, ZNF790, EPHX1, SCIMP, F11, GUCY1B1, FURIN, HIBADH, NR4A2, HFE, RREB1, ANGPTL4, ECH1, EIF5AL1, FAM50B, DXO, GOLGA8N, CSRNP1, TTPAL, ETFA, UBE2L6, DNAJB4, DENND1B, KLF11, APBB3, RASSF5, UBXN6, ABCB4, SATB1, TKTL1, CEBPB, MACROD1, MTM1, GCLM, RAB27A, ACOX3, MT-CO1, SELENBP1, ARHGEF40, TCIRG1, HNMT, PTPN7, OPLAH, CFAP70, PKHD1, FKBP2, TRIM27, NKX3-1, GCLC, MLYCD, NINJ2, PILRB

Column: 13287_2025_4696_MOESM2_ESM.xls-Fig1_TFORA-Unnamed_14
Genes (398): BATF, ID4, FOXO3, TRAFD1, ZNF101, KLF13, RUNX1, PPARG, ZBP1, MAFK, THRB, NR1I2, ZFP64, TBX21, IKZF1, SCML4, JUN, HBP1, HIVEP1, HIVEP2, BACH1, SP110, CREBL2, POU1F1, GLIS3, EOMES, POU2F2, MTF1, ZNF19, ZNF438, FLI1, ONECUT1, ZBTB7A, TSC22D2, PKNOX1, EGR4, ZNF524, PCSK6, DBP, ZNF516, ZNF77, FOS, IRF4, GLIS2, ZBTB48, HOPX, TIGD6, ZNF799, SPIB, SLC22A4, CUX1, NR2C1, ZNF641, SMAD3, SPIC, IFI16, POU6F1, EGR1, KLF4, FOXA2, NCOA2, ZNF425, PBX2, ZFP14, ZBTB20, DEAF1, SREBF1, TWIST1, SPI1, NFIC, ZNF76, ESRRA, HES4, TP63, SOX7, HSF4, PRDM9, ZHX2, EBF1, ARID3A, KLF1, RARA, RGS11, ZFP3, ATF6, ELF4, RAPGEF3, RXRA, NFIL3, CEBPE, ZXDA, ZNF688, THAP8, YY1, ZBTB38, FOXP3, HES1, ZBTB7B, FOXO4, NR1H4, ZNF683, PLXND1, STAT4, SMAD7, TCF7, SETBP1, ZFP90, ETV3, NRL, ZNF267, ZC3H6, ZNF385A, ATF5, SIX5, NFIX, TIPARP, MEF2D, NR2F6, ZSCAN20, ETS2, KLF12, ZNF784, HLA-DRB3, NR2C2, ETS1, IKZF4, ZNF34, EZH2, SATB1, AFF1, NCOA1, ZBED3, ETV6, NFE2L2, TIGD2, NFKB1, SP140, ZFAT, STAT3, RFX2, AHR, NFIB, MAFA, E2F8, ZNF596, EPAS1, MNT, PGR, HIVEP3, NR1H2, NR1H3, ZBTB17, ZNF831, NR1D1, MXD1, SEMA4A, HLA-DQB1, GCM1, ZNF333, EGR3, BACH2, BMAL1, KLF10, UNKL, ZNF672, NR4A2, LGR4, ZNF189, ZNF467, FOXO1, KMT2A, PLEK, MLXIPL, CREB3L2, JUNB, ZFP36L1, EZH1, ZXDB, PROX1, FOXP4, HMGA2, ZNF354A, IRF8, ZC3HAV1, TCF7L2, RARG, U2AF1, TBX19, ZC3H10, MZF1, CREB5, STAT5A, AIRE, TBX3, MITF, PRDM1, IRF9, ZNF442, VDR, KLF9, ZNF2, ZBTB5, TGIF1, TCF23, ZNF746, ZNF671, GFI1B, THRA, HHEX, NPAS2, ZNF358, MAFG, SSH2, HLX, DDIT3, RORC, AKNA, ZNF707, FOXN3, ZEB1, MXI1, ZNF80, NR4A3, HES7, NR4A1, MYC, ZBTB43, MAFF, LYL1, FOSB, NR1I3, SRF, MAF, VENTX, TFEC, CEBPA, ZFP2, GFI1, STAT5B, ZNFX1, SP4, ZNF487, NFKB2, TFCP2L1, ATOH8, ZNF213, IRF5, NRF1, TAL1, ZXDC, ZNF18, NFYC, GTF2IRD2B, ZBTB1, SP100, ERF, JDP2, CREM, SOX9, IRF7, XPA, THAP2, ESR1, ZNF395, HOMEZ, TFEB, TOX2, SNAI3, NFATC2, CREB3L3, KLF11, HDX, BCL6, ID2, HESX1, ZFPM1, ATF3, ZNF311, EGR2, ZUP1, ZNF608, KLF15, HSF1, SMAD1, PLAG1, RUNX2, SOX18, BATF2, RUNX3, MXD4, NFIA, ZNF540, IRF1, KLF6, ZBTB25, IRF2, TEF, HLF, PARP12, TSC22D3, ZNF274, FOXJ2, ZKSCAN4, TF, MLLT3, SKIL, MBD2, ZMAT1, SMAD9, ZNF366, ZBTB16, ZNF705A, ZNF827, ZNF396, RNASE2, TSHZ2, ZNF276, MGMT, KLF2, KLF3, CREB1, PLEKHA4, REL, RNF166, NR3C1, H1-8, ZNF439, GPR155, IKZF3, JAZF1, SEBOX, TSHZ1, AR, GTF2IRD2, ZBTB32, RNF125, ZNF554, LENG9, NR0B2, ZBED1, ASCL2, ZNF436, HNF4A, ZBTB2, PRDM16, GZF1, RNF113B, PPARD, STAT2, ZBTB10, SP2, ZBTB4, MEF2B, ZFP36L2, ZHX3, ARID5B, HIF3A, GATA1, CEBPG, STAT1, ZFP36, SETDB2, FOSL2, ETV7, RORA, ZBTB7C, MBNL2, CD36, PLXNC1, MAFB, BATF3, RAG1, ZNF697, ZNF703, NFE2, ZNF575, NR1D2, RELB, ETV3L, THAP3, ZNF627, STAT6, TBX6, PAX5, ZNF691, ZFHX2, ZBTB22, TRERF1, ZNF331, ZNF175, ZNF624, USF1, ZNF558, CEBPB, MEF2C, NFATC1, PPARA, ZNF763

Column: 13287_2025_4696_MOESM2_ESM.xls-Fig1_TFORA-DPG02_Insufficient_Upregulation
Genes (396): SLCO1B3, CP, EVA1A, BCO2, MARCO, ABAT, SERPINA11, HSF4, SLC38A3, DNAH6, ORM1, TCIM, MASP2, SERPINA7, MT2A, CD3E, SERPINA6, TAS1R3, AGTR1, F7, HAAO, OSGIN1, IL10RA, C3, C8B, ANXA10, UGT2B10, PRF1, FMO3, CES2, NCKAP1L, HLF, CYP2D6, ACSM2B, SERPINA4, MT1M, CYBB, APOC2, ACCS, BAAT, DPYD, SLC22A3, PAH, VNN2, CTSO, CFH, TAPBP, LAPTM5, ABCG5, EFNA1, INHBC, SLC34A1, AMBP, C8G, HPR, C4BPB, RELN, ARSF, FGG, CARD16, DAO, HP, SLC6A13, HGFAC, ALDH2, IFIT1, ABCC11, ARG1, LURAP1L, ATP8B4, HAO2, SLC17A1, TLR5, SLC10A5, MBNL3, TMEM176B, CPS1, ALDH1A1, GBP7, FETUB, FCAMR, ADH1C, SERPINA1, UGT2B7, TYMP, ITIH2, CD163, NT5E, KAT2B, CCL16, SLC22A1, CYP2C18, ZNF503, PLGLB2, CYP3A4, UPP2, SDSL, SCP2, CHN2, AGMO, APOF, UGT3A1, C8A, NNMT, SKAP1, DEPP1, UBA7, RUNDC3B, HK3, PKLR, CEBPD, UGT1A6, SERPING1, SLC41A2, ACSL1, IFI27, IFI44, SLC25A18, AGXT, ANG, TNFSF14, PCK1, SLC6A12, C1R, NR1I3, AKR1C3, ARID3C, IYD, UGT2B4, AMDHD1, MSRA, KNG1, CYP2C9, NAT2, PDK4, PLIN1, FAM47E, ANGPTL1, AKR1B10, ALDH8A1, APOA5, ABCA6, ASPDH, VCAM1, SERPINA3, CYP39A1, APOH, ACOT2, GPR183, GPX2, PPP1R3C, GPER1, MBNL2, NEU4, COMT, PROX1, CYP2C8, CYP8B1, UGT1A4, SERPINA10, CYP4Z1, TNS2, ALDH1L1, ECHDC2, HAO1, CTSS, APOL1, EXOC3L4, DHRS2, C4A, HLA-F, TM4SF4, FGL1, SERPINC1, ACOT12, ADH1A, TDO2, PLEK, AFM, MYOM1, CYP4V2, SERPIND1, CLDN14, BBOX1, CHRD, AZGP1, HOGA1, NUGGC, HLA-B, TMEM176A, SNAI2, VNN1, LBP, OASL, HSPA6, ADH4, LTBP3, NCF4, PLGLB1, ALDH5A1, PIGR, HYAL1, ADH6, SAA4, CASS4, KMO, RBP5, AKR1C1, F13B, PGLYRP2, VSIG4, TAPBPL, MS4A4A, ERAP2, ZIC1, APCS, TAGAP, OTC, ITGA1, GLYATL1, PRG4, SULT2A1, SLC9B2, PLA2G2A, CRP, PKD1L3, GIMAP2, FMO5, IL1R2, RBP4, FBXW10, DDO, SARDH, SLC13A5, EHHADH, LIME1, MEIS2, TLR1, PSD4, C5, ANGPTL3, ANGPTL8, SLC17A3, C4BPA, HABP2, GYS2, C1S, C4B, CPN1, RIPPLY1, HMGCS2, GLYAT, HPX, JUN, SLC2A2, GPT, ADI1, PROZ, F5, SYTL4, PALMD, ITIH3, VEGFD, ABCC6, CYP21A2, MBL2, MS4A6A, GC, XDH, CAT, PLA1A, ALB, FITM1, SLPI, GSTM1, SAA2, APOC1, EVI2B, APBB1IP, SLC17A2, PON3, PFKFB1, UROC1, PROC, HLA-C, IGFALS, ITIH4, CPB2, LECT2, MRC1, SYBU, CETP, ACSM2A, TBX15, IGFBP1, CA5A, ZEB1, ACADSB, SLC22A9, RNASE4, GJB2, GIMAP7, FTCD, ABCG8, COPZ2, DMGDH, FGA, TTC38, GCKR, NR0B2, TTC36, CYP4F3, CD14, MAFB, IL1RN, SEC14L2, PRODH2, LRRK2, MPPED1, BLNK, AVIL, PNPLA7, MOGAT1, IGF2, C9, GAS2, CX3CR1, GIMAP8, UPB1, GREM2, SAA1, LPA, MAT1A, F9, ITGAL, TAT, C6, CFI, CYP4A11, SIGLEC1, DPYS, NCALD, IL18RAP, TCEA3, CYP7A1, SHBG, SLC22A10, CES1, ASPA, ITIH1, C2, UGT1A1, PTPRC, CES3, PTGR1, UGT1A9, TTPA, ALAD, GOLGA8N, FCGR3A, LYST, ST3GAL6, SAA2-SAA4, HAL, CFHR1, RHOB, LRG1, CSF1R, UGT2B17, FBP1, FCGR2B, ACTR3C, SLC22A7, UGT2B15, HPD, GSAP, MT1F, DUSP1, HGD, CYP3A7, ZBTB16, MT1A, MLXIPL, ACKR2, CXCL13, MLIP, ZBTB20, COBLL1, JUNB, GLOD5, CHAD, LGALS4, IL27, CFB, HPGD, AKR1C4

Column: 13287_2025_4696_MOESM2_ESM.xls-Fig1_TFORA-Unnamed_27
Genes (157): ELF5, IRF4, SEBOX, CREB3L3, TFAP2C, KMT2A, NANOG, HMGB4, GATA6, ZBP1, TF, HMGA2, NR2C2, SPI1, CLOCK, SRF, ATF5, TP63, AHR, CREB1, PROX1, ASCL2, RORC, MLXIPL, PKHD1L1, TRAFD1, PLXNC1, SSH2, PRB4, PLEKHA4, DEPDC7, WT1, EOMES, FOSL1, SP5, NR2F2, IRF9, IRF5, RPA4, ESR1, NR1H3, STAT3, JUN, ATF6B, NFIX, EPAS1, HNF4A, ZNF683, THRA, STAT4, ZBTB16, OSR2, NFE2L2, MYC, SP110, MAFB, NFE2, IRF8, ZNF750, POU1F1, NR5A1, HNF1A, PRB3, STAT2, SPIB, ETV7, GATA4, IRF2, GLIS2, MBNL3, FOXA3, TBX21, PARP12, RUNX3, MECOM, HES1, ZNF366, IKZF3, NR1I3, FLI1, DBP, CD36, STAT1, KCNIP3, SP140, NR1I2, FOXA2, PPARG, TCF23, NR1H4, SEMA4A, CEBPE, PLEK, MBD2, POU2F2, ARID2, BATF, HHEX, SPIC, NCOA1, NRF1, SMAD3, FOSL2, ZNF438, ZNF658, ZFY, AR, HLF, BMAL1, RNASE2, E2F8, IKZF1, BATF2, ESRRA, SLC22A4, ZNF575, TWIST1, BHLHA15, PLAGL2, HDAC2, IFI16, NCOA2, IRF7, KLF3, SP100, FOXQ1, PCSK6, HIF1A, TFEC, PPARA, CREM, NR5A2, PKHD1, IRF1, ZNF80, HOPX, TIGD4, RXRA, CEBPA, ZBTB7A, KLF15, RUNX1, HNF4G, EP300, ZNF705A, NR0B2, DNMT1, FOXA1, TCF7L2, TFDP3, CEBPG, RORA, BATF3, PDX1, MXD1, ZNF679, LYL1

Column: 13287_2025_4696_MOESM2_ESM.xls-Fig1_TFORA-DPG03_Favorable_Upregulation
Genes (1081): TET2, SERINC1, GPRC5C, ARHGEF28, BPIFB2, ACY3, LYZ, SYT7, RAI1, MIA2, TTLL3, STEAP1, MAST4, TLCD2, SMYD2, SLC30A2, FMO4, THRB, CYP7B1, TMPRSS6, ABCB1, DPF3, SPSB1, ALPK1, MICAL2, CDA, PPARA, ZC3H12C, IRF6, SYNE1, NIM1K, SUN2, BTBD19, CCDC146, HDAC6, MST1, ID2, KCND3, PCGF5, FBXO6, RNF123, ATP8B1, HLA-B, OLFML1, PTK6, TBX3, DNASE1L3, KRCC1, BNIP3, AADAC, ITGB3, BTD, ABLIM3, FRK, SCARB1, PDE3B, ST6GAL1, DOCK8, PAPSS2, PLEKHG7, PCED1A, HGSNAT, ACADVL, MSRB2, MYO5B, RNF103, ACOT1, GBA3, SLC28A1, IDUA, SCN9A, PHKA2, DAZAP2, NPR3, TSPAN32, ENOSF1, NFKBIA, MERTK, NPC1L1, LEKR1, TNFRSF1A, TMCO4, WLS, ARHGDIB, ATP7B, MSRA, ZHX3, NAALADL2, ABCC2, PEX11A, KRT23, SERPINB8, CYP51A1, POPDC2, TP53INP1, PHC2, MOGAT2, OAF, GSTA1, GADD45A, CPM, AMFR, GPR55, TANK, GALNT4, SPAG1, PAOX, CYP27A1, FAM20A, FAM114A1, MAP3K11, SERPINA5, OVGP1, PMM1, GIPC2, CIB1, TIPARP, PCYT2, LILRA5, ZFAND2B, UBD, TRIM38, ELOVL2, SMIM1, KLB, HSD17B11, MAOA, IRF1, NAT8, EPAS1, PAX8, AHR, ENAM, CYP3A5, MROH2A, ACKR3, GATM, ANXA9, BATF, IL1RAP, ACP2, WDFY4, HMGCS1, ETHE1, SNTB1, TMEM238, HOXB3, SETBP1, BHLHE40, RSAD2, RDH5, BCL6, ATXN1, AMACR, CST3, HSD17B2, PRRG4, OPTN, WDR13, ABCA10, FTL, NBPF15, DNAJC22, TPD52L1, SERTAD2, SLAMF6, FCMR, TSC22D3, POLD4, SMLR1, CD99, ITLN1, INSIG1, TAPBP, TICAM1, SULT1A2, FOXP3, IL10RB, STKLD1, ABCA1, DDC, WAS, HIC1, CCDC68, HHAT, IL7R, C1RL, S100A16, NR1H4, EPS8, SLA2, AMY2B, ALG14, LIPG, CPTP, CD59, ZNF467, STS, PLIN2, LPIN2, TUBB1, ITPRID2, DTX3L, PPFIBP2, SLC22A11, IFNAR1, HNF1B, KCTD21, PTK2B, IRF8, MTFR1L, ABHD3, NFKBIZ, BBOF1, TNFSF10, MAGI3, GMPR, AVPI1, ZFP36, TMBIM1, TM7SF2, TNF, GBP2, NMNAT1, SLC23A3, TMEM175, FBRS, SMPD3, EGFR, KIFAP3, FOLH1, SLC46A3, CCL4, EPO, KIFC3, SLC16A13, GLUD2, GNPTG, MUC20, SLC47A1, TRIM15, SH3TC1, GK, MVK, LRP1B, ACSF2, STARD10, EGLN1, TMEM156, NOL3, NBPF8, CCNO, ZNF436, GDA, GIMAP5, MTHFS, RNPEPL1, STAT2, SERPINF2, RHOBTB3, ABHD2, MET, MYO7A, SAMD9L, OXT, G0S2, KLF6, DNAJC1, PDE8A, B2M, SAR1B, SLC51A, CDHR5, CYB5D2, PC, PCTP, AP5S1, HADH, CBX8, DHRS12, NUCB1, RAB43, TNIP1, IFI16, ITGAM, BCL3, CD68, TECTB, IQCN, CDHR2, CLMN, TXNDC11, TCEAL1, DOK6, MEGF9, GALE, HCFC2, CLDN1, A2M, TMEM263, CPT1B, CEACAM1, C7, NR1H3, CLEC10A, ABHD15, DNAJB9, SAT2, DUSP3, ARHGAP24, CLCN5, ABCD1, FUCA1, PHLDB3, CLEC1B, SIGLEC9, TMEM220, MEP1B, RNF207, PIK3C2G, CXCL10, TNS1, OIT3, PCYOX1, ACVR1C, ZHX1, CCDC17, CCL15, APOA2, TTC3, SUCLG2, TOM1L2, TMBIM6, CBX4, SMIM31, AQP7, THEM6, NEK6, DEPTOR, PXDC1, GPC6, ACSL5, OAS3, CD160, FAXDC2, HLA-DRB4, HLA-E, PLA2G1B, GPX3, MAOB, NR3C1, RILP, DCN, HIPK3, HPN, CCDC170, AQP11, GLIPR1, PDIA5, TRAF1, HNF4A, GPR146, PYGL, CES5A, TBC1D9, MPC2, CRYZ, LIPC, MBNL1, GLIS3, STX12, SLC22A5, CROT, FAHD1, IFI35, SLAMF1, SLC13A2, CAMK2D, IL11RA, NAGLU, LRRC37A3, C3AR1, TF, RND3, ANKS4B, SPTLC3, TIMP1, PDZK1IP1, FAM13A, SEC16B, SORCS2, SGMS2, KIF13B, TENT5C, SERPINA1, RAB32, MTSS1, CTSD, PNPLA3, KISS1, GPR39, ACOT4, GOLT1A, SYTL3, SLC10A1, ZFHX3, DNAH1, RNF152, SUCLG1, THPO, SUOX, TMEM139, CALCOCO1, STAT4, ZNF823, MYORG, FCGR2A, KLC4, PCSK6, DHRS9, PRICKLE4, KDELR2, NR2F1, RNF19A, FUT3, NRBP2, ARSA, EPSTI1, GREB1L, ALPK2, SULT1E1, ALDH1A2, CARD6, ENPP3, GALT, F2, TMEM117, NBEAL1, DHRS1, EPDR1, LMBRD1, SEL1L, TGM2, SH3RF2, LILRB3, CHDH, TMEM14A, MLLT6, MVP, DHRS3, ACOX2, SP5, HRCT1, IRAK2, ACAD11, ZBTB7B, YPEL2, THSD7A, IER5L, TPP1, LGALS9, SMPDL3A, USP40, DECR2, ADHFE1, TK2, IL1B, HMX3, IRF9, IFIT3, ADRA1B, FOXP2, CYP2C19, CIITA, CFB, SYNE3, KDM6B, IL32, REN, CPEB2, RBM24, FRRS1, FNDC3B, APOA1, GSTO1, SLC1A1, DUSP6, CPQ, TSHZ1, SLC35D1, ACSS2, YAF2, RHBG, LHPP, MAST3, CD300C, AQP1, GUK1, SELPLG, DNPH1, CASP7, BTG1, HSD17B14, STARD4, ABHD14A, RMDN2, CXCR6, DGAT2, CAPN8, GSTK1, SYNPO, GBP3, LCN12, LGALS3BP, JOSD2, OXSM, LRRC75B, SCARB2, RDH10, PDZK1, CIDEB, STIM1, PLD1, GCH1, NEURL3, INVS, SCART1, NFATC2, SAMD5, UGT2B28, VSTM2L, ABCC3, NAIP, PEPD, GGACT, IL17RC, IGIP, SLC25A20, SLC23A1, VEGFA, SP100, RIOK3, SLC2A9, DHRS7, SCCPDH, FN1, SMAP2, TCAF1, CCDC142, GTF2IRD2, EHF, SLC25A45, CD302, RPH3AL, UGT2A3, TG, MAP1LC3A, SOX6, ABCC6, OXER1, SLC25A42, CDH16, THBS3, VTN, HDHD3, FKBP9, TMBIM4, FBXL17, EHBP1L1, CDNF, CPEB4, AGFG2, CAMK2N1, ERAP1, CAPN2, HSD3B7, SIAE, AKAP9, A1CF, USP30, PIK3R1, ABHD6, PUS10, LONRF3, TNFAIP1, TMEM86B, PNOC, PLXNA2, SLC67A1, KRT222, SULT1B1, ARSD, OAS1, PPARG, APBA1, FN3K, FOXA1, MASP1, SULF2, NFKB1, SLC40A1, CXCL2, OPN3, PNRC1, ZFAND2A, LGALS8, DMTN, TNFAIP3, RIN2, SYTL5, CTSH, LYRM1, SLC38A11, PIEZO2, SHH, RNF43, KLF2, ZNF688, RNASE6, MGAM, GSDMB, TRIM31, PON2, LSS, TRIB3, CLDN16, CCDC92, JAK2, CAPZA3, SLC39A5, GUCA2B, ALDH6A1, CNKSR3, STRC, GSTA2, HERPUD1, SHANK3, DYNLT3, RTP4, CALCOCO2, BCO1, SLC35C1, IDNK, L3MBTL4, RTL5, SLC27A2, MPC1, GCHFR, CHL1, APOE, TMEM184A, GLUD1, AQP3, ENPEP, SOWAHB, MT1B, KALRN, IL15RA, GLYCTK, PDE11A, SMPD1, CLEC4E, APOB, DAP, GBP1, FGB, CDH12, S100A1, C1QTNF6, ECM2, GDF7, PROS1, APOC3, TENT5A, DCDC1, ROBO4, LPIN1, IL6ST, CSAD, SPEF2, HEATR4, SCML4, TMEM120A, NBPF12, ENTPD8, NCOA7, MOGAT3, CLTRN, PARP9, IL18R1, ZFPM1, SIRPB1, SQOR, SLC12A7, TCP11L2, DEPDC7, ENTPD5, FLVCR2, ZNF524, AGT, ADGRG6, ARHGEF37, SCML1, STOM, KCNJ8, UCN, SIRT2, ATRN, NRIP1, CHST13, PTPN3, TMEM140, AGXT2, GRHL1, CRELD1, GRINA, SLC26A1, TOB1, FBXO17, IER5, CCR1, TTR, APOBR, SAT1, LPXN, MAN2B2, PTPRH, TIMD4, MAMLD1, GRAMD4, PRAP1, SAMD9, ACMSD, CD164, SIDT2, SMPX, CITED2, IL33R, GUSB, TSKU, SLC38A10, CCL14, REEP6, NUDT16, FOXQ1, ALS2CL, LRRC31, PPP1R1A, FAM20C, PCP2, FOXA2, ITFG1, NIPAL2, ALOX5AP, BMP1, DMD, FUT6, DNAH5, NLRC4, VMO1, CMPK1, AGPAT2, ICAM1, DEFB1, STARD5, CA2, PRKN, F10, VSIR, GPR135, DLC1, PTPN18, INPP1, EBF4, ASGR2, SLC5A9, AKR1D1, FAM161B, LY6E, KYNU, SGK2, ERMAP, SC5D, HSBP1L1, TMEM53, H6PD, RNFT1, EBP, TMED5, CCDC126, TST, HYI, ABCA5, IDI1, PYROXD1, TMEM37, SHC2, SUCNR1, ANTXR2, PLA2G12B, CREG1, GLRX, ADCY10, CCL3, KIF12, ESPN, ASL, ZNF862, GHR, RUNX1, VWA1, SLC16A2, TSPO2, AOAH, EPHX2, HNF1A, DDX60L, S100A9, BTC, KLHDC1, DNHD1, SPRYD7, LMO7, SLC37A4, DIO1, CREB3L3, GATA6, S100P, SLCO2B1, BCL2A1, ZMYND15, SKAP2, ANPEP, MR1, C1QTNF3, CHPT1, TRIM74, XYLB, NCMAP, TRIM73, MAN1A1, FCRLA, LY96, APOL6, ZSWIM8, CRAT, CAPN3, CASP4, PLEKHA7, GGH, MYO15B, CDH5, NID1, ANXA2R, ZBED6, MGST2, SLC30A10, PBLD, CILP, HSDL2, CTSZ, TAB3, SMIM5, IGSF23, NEIL1, LRRC3, ASB8, MMAB, JUND, MPZL2, LYVE1, NHSL1, CRTC3, ZBTB41, SLC6A11, SETD7, ZBTB38, ANO3, THNSL2, TEKT5, TMEM252, AIG1, INSIG2, LMF1, TRADD, MGST1, SOAT1, TTLL13, DNAJC25, IL1R1, AHSG, HEBP1, SERINC2, CLIP4, ANKRD22, DNAJC15, ECM1, NAPEPLD, IFIH1, SIL1, HLA-DRB1, CACFD1, MGLL, LMBRD2, ARAP2, SIK2, RNASEL, SLC35D2, AGPAT3, HOXB7, MYRF, CLN5, RNF128, PDGFC, GLTPD2, RPS6KA3, PATL2, ACAA1, ACY1, HMGCL, RGN, PSTPIP2, CCDC159, FBXO4, ZNF441, FAM8A1, TDRD7, BACE1, MZF1, EDEM3, MEIS1, CACNA2D4, LAMP2, SEMA4G, IZUMO4, EVI5, DPP7, SLC31A2, BPI, TBC1D12, SPINK1, SERPINA6, GABRR2, NOXA1, P4HB, NR5A2, FOLR3, SULT1A1, FAM47E-STBD1, SYVN1, CDH2, TMEM123, RNF186, FOXD2, ORAI3, TPRG1L, GHRL, CELF6, DCAF6, CYP2B6, TM6SF2, CAST, GPD1, DHCR7, IL6R, GBE1, SLC30A4, EDEM1, DNAJC3, SELENOP, SAPCD1, MGMT, TPSG1, UNC5CL, SIRPA, OSMR, TM4SF5, FNDC4, MSMO1, RHOU, ADGRF5, ALDOB, CAPS, COL27A1, FBXL8, GGCX, PEX6, SPATA20, NR2F2, RETSAT, WFDC3, USP3, GAMT, MAPRE3, MGAM2, DDIT3, CNGA1, DENND2D, SLC45A2, NBPF9, IL4R, KPNA7, GJB1, ASGR1, GOLGA8A, AP2A2, RETREG1, AHNAK, PPP1R16A, NBPF20, GUCY1A1, OS9, APOM, DYNLRB2, CEBPA, STBD1, CTDSP1, ZFYVE28, HNF4G, MTUS1, FCGR2C, ADGRG1, ELF3, SLC10A7, SLC17A4, TMEM45B, PIGH, RCAN1, RORA, PHYKPL, EFHD1, NCKAP5, FGF7, CRYL1, IL13RA1, TLR2, PRLR, RIN3, CFLAR, CES4A, PLG, GATA4, CASP1, GALM, GTF2IRD2B, CTBS, RBKS, CLRN3, CFAP44, TMED6, LBX2, TCAF2, TRAF3IP3, ACADS, SLC30A1, AOC1, POU2AF1, SLC39A11, GRIA3, ATG4A, TOM1, TMEM82, FCGRT, TEX264, COMMD3, FABP1, AVPR1A, CPN2, CMPK2, LEAP2, DERA, SHROOM1, TNFSF13B, PLAGL1, ZNF366, NAAA, CXCL8, PLEKHA6, COL19A1, NUDT18, LPIN3

Column: 13287_2025_4696_MOESM2_ESM.xls-Fig1_TFORA-Unnamed_40
Genes (722): RELB, ADAMTS17, PHF21A, EGR3, MSX2, NR1I2, ZNF596, ZBTB24, TAL1, NFIB, DNMT1, SOX17, SETDB2, MNT, USF1, NR2F2, NFATC3, ZFHX3, REST, AIRE, EGR2, TFDP2, ZNF446, ZNF699, MEF2C, TRAFD1, MBNL2, GZF1, NR4A2, SMAD6, ZNF528, NFATC2, PBX3, ID1, GRHL3, GLIS2, ZNF133, ZBTB20, JDP2, DDIT3, HLF, ZNF383, EHF, JRKL, GRHL2, ZBTB7B, RXRA, ZNF655, DPF3, ZNF600, BATF2, ZNF669, BMP2, RORC, PKHD1, ONECUT2, YY1, ZHX3, ZBTB4, BARX2, IKZF1, ZNF396, ZNF165, HIVEP2, ATF5, TUT7, PLAGL2, ZNF211, PROP1, PCSK6, MET, ZXDB, POU6F1, HOXA10, ZNF217, HEY1, ESR1, MXD4, EPAS1, E2F8, PPARG, ZNF385A, SNAI3, SEMA4A, NR5A1, CEBPG, ZNF449, PRDM8, RCOR3, ZNF219, GATA4, MYB, ZNF703, EZH2, MAFG, ELF5, STAT6, NCOA3, REPIN1, ZNF79, ZNF585A, ZBTB7A, ZNF823, ZNF235, DEPDC7, LGR4, ZNF77, ZFP28, ZEB1, IKZF2, RAPGEF3, ZNF75A, TFEC, ZNF25, ZNF597, KLF7, ZNF707, PRDM4, HLA-DQB1, ZNF23, ZNF32, ZNF582, NFE2, ZNF267, HOXA3, RBPJ, ZNF260, ZNF101, NFKB1, ZNF354A, ADAR, ATF6, RFX5, ZNF746, HESX1, ZBED1, ZNF841, PKHD1L1, ZBTB32, TIGD2, FOXL1, ZSCAN5A, ZNF19, TSHZ1, FOXN2, ZBTB1, H1-2, VENTX, SMAD3, ZUP1, IRX3, ZNF547, ZBTB38, MTF1, HNF1A, HNF4A, ETV3, PLEK, ZFP36L1, THRA, CLOCK, HBP1, HES2, CD36, ZFHX4, ZNF563, ZBTB16, ZXDA, HNF4G, MYC, PLEKHA4, HOXB4, THRB, MAFK, ZFY, KLF3, ZFX, SRY, ZBP1, HEY2, NFATC1, REL, HOXA4, TSHZ2, SP140, ZNF354C, ZNF35, SLC22A4, EGR1, SOX9, SMAD9, ZNF585B, FOS, ZHX1, ZSCAN21, LARP6, NRF1, GPR155, HOXB5, ZNF442, FOSL2, ZFYVE26, CREM, SRF, PRDM9, ZNF250, GFI1B, SNAI2, HOXB2, XPA, NRL, ZC3H10, ZXDC, AFF1, HIF3A, ZBTB22, ZNF580, FOXO4, ZNF575, TBX21, TCF4, EZH1, BCL6, GATA3, IRF6, TGIF1, ZNF329, ZNF358, ATOH1, HIVEP1, FOXD2, GCM1, ZNF14, ZNF750, ZNF438, KLF5, ZNF436, NR4A3, TCFL5, ZNF266, ZNF350, HIC1, RGS11, ZNF362, HDAC2, HOXB8, KLF12, FOXP1, SP5, ZNF821, ZNF710, NR2C1, FOXA2, CDX1, DLX2, ID3, LBX2, IKZF3, ZBTB3, DNAJC1, FOSB, KLF2, NPAS2, NR1H4, YY2, SPIC, ZNF583, TBX15, TFCP2L1, ZNF627, KLF9, PARP12, PITX2, KLF4, CREB3L2, GLIS3, NFIL3, ZNF799, ZNF284, POU5F1, NCOA1, RBM20, TAL2, ZNF564, ZSCAN2, ZNF503, RAPGEF5, ZNF117, ETV1, MZF1, ZNF763, MXD1, FMNL2, TIGD6, SP110, RUNX3, ZNF2, ID4, ZNF691, ETV6, ZNF354B, WT1, MITF, STAT4, THAP3, SEBOX, PGR, ZNF665, RNF125, NR2F6, EBF1, ZNF91, ZNF395, ZNF524, HES4, HIVEP3, FOXQ1, ZNF70, ZNF333, RAG1, HES6, ZNF672, LENG9, ZNF311, BATF, PRDM16, ZFP30, SOX5, AR, SSH1, ASCL2, ZNF584, SIX5, PLEK2, ZNF654, MLLT3, HNF1B, ZNF613, ZNF792, FOXO1, TBX10, FOXE1, GATA6, ZNF671, ZBTB2, STAT5A, CPSF4L, MEF2D, FOXJ2, ZNF426, ZNF774, PROX1, ATOH8, DLX4, ZBTB46, ZNF784, ZNF846, ZNF160, PLXNB2, RFX6, KLF15, ZNF394, ZNF416, CREB3L1, TBX2, CEBPE, PPARD, FOXO3, ZNF248, VAX2, TP63, SATB2, ZNF705A, TSC22D3, RARB, ZNF404, ZNF140, KCNIP3, POU2F2, MESP1, ZNF697, ZNF487, PLXNC1, FOXA1, KLF11, ESRRA, ZFPM1, TRPS1, ZNF276, SKIL, RFX2, ZNF233, RREB1, TFEB, IRX6, NR1H3, ZNF18, ZKSCAN1, THAP2, RBPJL, ZSCAN20, PRDM1, MAFA, ETV3L, MNX1, SNAI1, KLF8, HES7, XBP1, ZBTB10, NFE2L1, ZNF516, ZC3HAV1, NR3C1, UNKL, ZNF34, TCF23, PDX1, FOXC1, MAX, ZFP3, IRF4, NR3C2, ZNFX1, GATA5, PBX1, TSC22D2, HOMEZ, SMARCA1, SOX2, ZFP14, ZSCAN16, ZNF624, SCML4, SOX13, ZNF425, SIX1, DLX3, NEUROG1, HMGA2, ZNF175, IRF2, ARID2, ZNF595, HOPX, ZDHHC19, TFAP2A, TF, ZFP90, ZHX2, ZNF433, ZNF467, MEIS2, MBNL1, KMT2A, BMAL1, ZFP92, PAX8, SMAD7, ZFP36, ZMAT3, ZNF546, RARG, RPA4, JUND, ESR2, THAP8, NCOA2, ZNF443, ZNF827, HSF1, HOXC4, NFXL1, ZNF683, PAX5, STAT2, ELF4, SP6, ZNF558, ZFP2, FOXA3, SREBF2, MXI1, GATA1, ETS2, RNASE2, PPARA, ZNF791, AKNA, ZNF44, MLXIPL, MST1R, ZNF805, KDM2B, FOXP3, AHR, NFIX, TSC22D4, MEF2A, HLA-DRB3, CEBPA, MSX1, PLAG1, EP300, NFE2L2, ZNF189, RELA, ZKSCAN4, ETV7, ZNF441, ZNF296, GRHL1, IRF9, DPRX, IRF5, MAF, ZNF230, RUNX1, MBNL3, NFAT5, FOSL1, ZNF41, HES1, TWIST1, ZNF274, JUN, RARA, IKZF4, NFIA, ZNF75D, NR2E3, STAT3, CDX2, ZNF662, ELK3, GATA2, NR2C2, VDR, HIF1A, HOXA1, ZNF641, DBP, CREB3L4, PLAGL1, MAFB, DSP, ZNF468, CREB3, ZBED3, ZNF222, SOX6, ZSCAN18, TP53, IFI16, TCF7, HOXA7, SMAD1, CASZ1, POU1F1, PBX4, RUNX2, HOXA5, ZBTB43, ZNF343, NR1D1, ZNF552, ZNF33B, NR5A2, ATF3, FOXP2, ZBTB7C, ZNF658, ZFP36L2, HLX, NFE2L3, ERG, STAT1, DUX4, TCF7L2, POU2F3, NR1D2, JAZF1, BATF3, ZNF589, HSF2, RORA, YOD1, AFF3, ZNF366, LHX1, LYL1, HSF4, SOX4, TBX19, ZNF432, NOBOX, ZNF783, MGMT, LEF1, ZNF713, IRF7, TSHZ3, ETS1, ZNF555, BBX, KLF1, ZSCAN12, ZNF83, GFI1, MBD2, ZBTB25, ETV5, TIPARP, STAT5B, EOMES, ZNF831, KLF6, MEIS1, SREBF1, ZNF57, ESRRB, TFE3, ZNF608, CREB3L3, SETBP1, IRF3, ZNF843, ZNF429, ZMAT1, KLF10, ZNF224, ZKSCAN3, TEAD1, ZNF251, GTF2IRD2B, ZNF277, IRF8, PITX1, FOXF1, SETDB1, ZNF615, ZEB2, SPI1, NR0B1, JUNB, SATB1, RNF166, ZNF226, CREB5, GTF2IRD2, ANKZF1, BACH1, BACH2, NR1H2, NR0B2, ARID3A, ZNF275, IRF1, RNF114, ELF3, RHOXF2, HOXA2, MAFF, ZBED2, ZC3H6, DACH1, TIGD7, RXRG, ZNF319, CREBL2, SPIB, HOXA9, SOX7, TFAP2C, CEBPB, NR4A1, FOXN3, TBX3, TBX6, MEF2B, ID2, NR1I3, ARNT, SSH2, ZNF200, SSH3, CTCFL, KLF13, MLXIP, ARID5B, TRERF1, ZNF281, TSC22D1, ZBTB5, ZNF154, ZNF623, ZNF652, ZNF518B, MECOM, SPDEF, HDX, ZNF439, ZNF491, NFKB2, ETV2, TEF, ISX, ZNF554, ZNF619, SOX18, ZNF331, ZDHHC11, CAMTA2, OVOL2, HHEX, FOXD4L1, PLXNA2, MSC, SP100, PROX2, FLI1, ZNF704
